Gene lists read by software from the paper's tables and supplementary files (Rummagene). Names were converted to human gene symbols, whatever the organism studied; row order is not kept.

Genes (21): ASXL3, AAK1, ADM, CCL4, ANGPTL2, ARHGEF26, ATP1A3, MLF1, ABCC4, ANAPC5, MCCC1, ACOT7, BIRC5, GCOM1, ALDH1A3, ABHD2, ADM2, AR, ABAT, ABCA1, ADAM7
Column: 41591_2021_1244_MOESM3_ESM.xlsx-Table_S5-genes
Caption: exome sequencing, bulk RNA sequencing (RNA-seq) and single-cell RNA-seq (scRNA-seq) using the Smart-seq2 protocol (Methods)**1**  Supplementary Tables 1–6

Genes (22): ABHD10, C1orf116, ADORA2B, CALU, ANP32B, CAND2, FMOD, ACER3, MIPOL1, ARL6IP6, ANKK1, CCND1, CYBB, ADRA1A, CDH12, AIDA, ADGRA2, ALDH1A3, ARHGEF28, BUB1, DGKH, ACTA2
Column: 41591_2021_1244_MOESM3_ESM.xlsx-Table_S5-Unnamed_3
Caption: exome sequencing, bulk RNA sequencing (RNA-seq) and single-cell RNA-seq (scRNA-seq) using the Smart-seq2 protocol (Methods)**1**  Supplementary Tables 1–6

Genes (22): ADAM7, PELI2, AURKA, LCN10, ETV5, NEK2, ANP32E, ANKK1, ATAD2, AGBL4, RACK1, CLGN, ADGRL2, BUB1B, CIITA, CROT, ASF1B, DHCR24, AGR2, ANKRD13A, ACP3, CBX2
Column: 41591_2021_1244_MOESM3_ESM.xlsx-Table_S5-Unnamed_4
Caption: exome sequencing, bulk RNA sequencing (RNA-seq) and single-cell RNA-seq (scRNA-seq) using the Smart-seq2 protocol (Methods)**1**  Supplementary Tables 1–6

Genes (24): AP3S1, AZGP1, MAP3K12, CREBBP, LAMC1, APLP2, CD34, ADAM9, B3GNT6, CCNA2, AKAP12, APH1A, BTLA, CYTH1, AKR1C2, AGR2, FOXP1, GPX2, DEGS1, ATM, LRRN3, SUMO3, AGT, ANKRD13A
Column: 41591_2021_1244_MOESM3_ESM.xlsx-Table_S5-Unnamed_5
Caption: exome sequencing, bulk RNA sequencing (RNA-seq) and single-cell RNA-seq (scRNA-seq) using the Smart-seq2 protocol (Methods)**1**  Supplementary Tables 1–6

Genes (24): ALDOA, DNASE1, CCDC83, DHCR24, ALDH3B2, CDC25B, JAKMIP2, OSBP, BCL6, ARHGAP32, FPR1, AP3S1, B3GNT5, CSDE1, APH1A, ADAMTS1, CDKN1C, AURKA, ALDH1L2, ARSK, ENDOD1, BHLHE41, CNN2, UMPS
Column: 41591_2021_1244_MOESM3_ESM.xlsx-Table_S5-Unnamed_6
Caption: exome sequencing, bulk RNA sequencing (RNA-seq) and single-cell RNA-seq (scRNA-seq) using the Smart-seq2 protocol (Methods)**1**  Supplementary Tables 1–6

Genes (24): ALDH3A1, FOXA1, DHCR7, CYLD, TOPBP1, AURKB, CDC25C, ARHGAP5, BTLA, P2RY1, CCNG2, C9orf152, ARHGEF26, DOK1, ALYREF, ARSK, KRT222, BIRC3, ERN1, ATAD2, KIAA0408, ADGRG6, ALDOC, EPHA4
Column: 41591_2021_1244_MOESM3_ESM.xlsx-Table_S5-Unnamed_7
Caption: exome sequencing, bulk RNA sequencing (RNA-seq) and single-cell RNA-seq (scRNA-seq) using the Smart-seq2 protocol (Methods)**1**  Supplementary Tables 1–6

Genes (25): CHST11, MMRN1, DICER1, ATAD2, RNF144A, BIRC5, ARID2, DNAJB9, CCAR2, CAPN5, FAM110B, ARHGEF26, MTCL3, EGR1, POPDC1, SCGB1D2, B3GNT5, ATP6V0E1, ANK2, AJM1, ANP32B, CDCA5, CCSAP, CAND2, ANG
Column: 41591_2021_1244_MOESM3_ESM.xlsx-Table_S5-Unnamed_8
Caption: exome sequencing, bulk RNA sequencing (RNA-seq) and single-cell RNA-seq (scRNA-seq) using the Smart-seq2 protocol (Methods)**1**  Supplementary Tables 1–6

Genes (24): ANGPTL4, FRK, BCL6, CENPE, BRCA1, NAALADL1, ASCC3, ARID2, ANP32E, CCDC83, DNM1L, AK3, PRDX1, SLC30A4, COBL, CEBPD, ATAD1, FHIT, DAPK1, RTRAF, TRIM9, ETV4, ATP6V0E1, ASNS
Column: 41591_2021_1244_MOESM3_ESM.xlsx-Table_S5-Unnamed_9
Caption: exome sequencing, bulk RNA sequencing (RNA-seq) and single-cell RNA-seq (scRNA-seq) using the Smart-seq2 protocol (Methods)**1**  Supplementary Tables 1–6

Genes (21): CCNG2, ALCAM, BIRC3, FZD5, BRINP1, CFAP69, FBLN1, ANKRD37, MYCT1, ATIC, BRCA2, APOBEC3B, C1orf116, CIT, DCLK1, FOXP1, BCL6, SPSB3, ZMYND8, EBP, ASCC3
Column: 41591_2021_1244_MOESM3_ESM.xlsx-Table_S5-Unnamed_10
Caption: exome sequencing, bulk RNA sequencing (RNA-seq) and single-cell RNA-seq (scRNA-seq) using the Smart-seq2 protocol (Methods)**1**  Supplementary Tables 1–6

Genes (24): BUB1, ERN1, CGNL1, ATL3, CBR4, AMOTL1, ATIC, FYB2, EMCN, ATF3, DKK3, RTRAF, POPDC1, PIK3CA, ANKZF1, ESPL1, GADD45G, DLX3, FEZ1, SEM1, TFEB, ARAP2, CHST11, HERPUD1
Column: 41591_2021_1244_MOESM3_ESM.xlsx-Table_S5-Unnamed_11
Caption: exome sequencing, bulk RNA sequencing (RNA-seq) and single-cell RNA-seq (scRNA-seq) using the Smart-seq2 protocol (Methods)**1**  Supplementary Tables 1–6

Genes (22): DAPK1, TC2N, ERO1A, C2CD2, GNAO1, ATMIN, ARHGAP11A, ANKRD28, CHKA, BHLHE22, CASP8AP2, MMP2, CCDC82, ARHGEF37, DHX58, DTL, GCNT1, ATF4, ATL3, KIF15, PLCE1, HIP1R
Column: 41591_2021_1244_MOESM3_ESM.xlsx-Table_S5-Unnamed_12
Caption: exome sequencing, bulk RNA sequencing (RNA-seq) and single-cell RNA-seq (scRNA-seq) using the Smart-seq2 protocol (Methods)**1**  Supplementary Tables 1–6

Genes (24): CBR4, C1orf116, CRY2, KIF22, SORCS1, ATP2C2, ATMIN, RBM47, MYH9, KCNB2, CA13, DCLK1, HMGCR, ARID3A, ATP11B, ATG10, KPNA2, CD2AP, CBX5, ARHGAP29, INCENP, FAXDC2, APP, GRHL2
Column: 41591_2021_1244_MOESM3_ESM.xlsx-Table_S5-Unnamed_13
Caption: exome sequencing, bulk RNA sequencing (RNA-seq) and single-cell RNA-seq (scRNA-seq) using the Smart-seq2 protocol (Methods)**1**  Supplementary Tables 1–6

Genes (24): DDIT4, RUBCN, CCDC82, KIF2C, KDELR2, ATP1A1, FAM111A, BHLHE40, CAB39L, ARMCX4, BBC3, HEY1, FYB2, NUP93, TEK, IDE, CCNA2, KIF1C, KCND2, FEV, DLX3, ARG2, ATP11B, CD55
Column: 41591_2021_1244_MOESM3_ESM.xlsx-Table_S5-Unnamed_14
Caption: exome sequencing, bulk RNA sequencing (RNA-seq) and single-cell RNA-seq (scRNA-seq) using the Smart-seq2 protocol (Methods)**1**  Supplementary Tables 1–6

Genes (24): FGFR3, SOAT2, ATP1A1, PPP3CA, C2CD2, COX10, CARMIL3, CD2AP, ARHGAP6, BNIP3, KLF4, BCL11B, PAX8, HMGXB3, ASPM, CHKA, CCNB1, KNTC1, EEF2K, ENPP3, DTL, CHORDC1, LMAN1, ATP2B1
Column: 41591_2021_1244_MOESM3_ESM.xlsx-Table_S5-Unnamed_15
Caption: exome sequencing, bulk RNA sequencing (RNA-seq) and single-cell RNA-seq (scRNA-seq) using the Smart-seq2 protocol (Methods)**1**  Supplementary Tables 1–6

Genes (24): EMP1, LRIG1, ASB6, PLPP7, BEAN1, ENPP5, CCNB2, ATP2B1, MDM2, CA13, AURKB, CKS2, BNIP3L, KPNA2, MALT1, ATXN7L3B, CD55, DUSP5, FOXQ1, CPSF6, MAP10, MSMO1, ARL6IP5, RBBP6
Column: 41591_2021_1244_MOESM3_ESM.xlsx-Table_S5-Unnamed_16
Caption: exome sequencing, bulk RNA sequencing (RNA-seq) and single-cell RNA-seq (scRNA-seq) using the Smart-seq2 protocol (Methods)**1**  Supplementary Tables 1–6

Genes (24): SOX17, CRIPT, TRIM33, FAXDC2, NPC1, ATXN7L3B, CAB39L, EPHA1, CHAF1B, PDGFRA, MTMR9, ARLN, BGN, CHKA, CCNE1, PRR7, ATP2B1, NRSN1, B4GALT1, WDR73, BAHCC1, ERRFI1, GBP2, MAD2L1
Column: 41591_2021_1244_MOESM3_ESM.xlsx-Table_S5-Unnamed_17
Caption: exome sequencing, bulk RNA sequencing (RNA-seq) and single-cell RNA-seq (scRNA-seq) using the Smart-seq2 protocol (Methods)**1**  Supplementary Tables 1–6

Genes (21): P4HA1, CROT, C10orf67, FKBP5, PENK, KIF4A, MIMS2, NDRG1, PHC1, CAVIN1, ATP6V1H, MAD2L2, BCL6, PCSK1, STMN3, FEV, CCNE2, B3GNT6, MATCAP2, GSTA4, GATA2
Column: 41591_2021_1244_MOESM3_ESM.xlsx-Table_S5-Unnamed_18
Caption: exome sequencing, bulk RNA sequencing (RNA-seq) and single-cell RNA-seq (scRNA-seq) using the Smart-seq2 protocol (Methods)**1**  Supplementary Tables 1–6

Genes (23): COX10, MAPKAPK3, PML, ZNF804A, ATP8A1, FOXO3, BIRC5, DDHD2, CCNG2, CCNF, NEK2, GSTO2, PNPT1, PCMT1, SEMA5A, CPSF6, FGFR3, DYRK1B, B4GALT1, PROX1, NKX3-1, CFAP107, BCL2L13
Column: 41591_2021_1244_MOESM3_ESM.xlsx-Table_S5-Unnamed_19
Caption: exome sequencing, bulk RNA sequencing (RNA-seq) and single-cell RNA-seq (scRNA-seq) using the Smart-seq2 protocol (Methods)**1**  Supplementary Tables 1–6

Genes (23): SPDEF, RGS7, NPPC, CD93, HDAC5, ACTR1A, ARHGEF28, GADD45B, KIF2C, CIART, NUSAP1, CDC20, BRCA2, PDIA5, DNAJC25, CYTH3, FOXQ1, ING4, HMGCS2, BROX, CFAP90, CRIPT, BAMBI
Column: 41591_2021_1244_MOESM3_ESM.xlsx-Table_S5-Unnamed_20
Caption: exome sequencing, bulk RNA sequencing (RNA-seq) and single-cell RNA-seq (scRNA-seq) using the Smart-seq2 protocol (Methods)**1**  Supplementary Tables 1–6

Genes (23): RPS23, CA7, GBP2, EPS8, GHR, ARHGAP8, ORM1, BMX, CROT, SENP5, C11orf71, ITGA2, PIGA, CITED2, DAPL1, BRIP1, CDC25C, SLC25A45, SCG3, BCL2L13, PKMYT1, CALCRL, HOMER1
Column: 41591_2021_1244_MOESM3_ESM.xlsx-Table_S5-Unnamed_21
Caption: exome sequencing, bulk RNA sequencing (RNA-seq) and single-cell RNA-seq (scRNA-seq) using the Smart-seq2 protocol (Methods)**1**  Supplementary Tables 1–6

Genes (22): PLOD2, C3orf52, BRDT, ORM2, PLK1, HERC5, CALCA, RUNX1T1, CATSPERB, CKB, CDC45, ZDHHC13, BHLHE41, ERCC6L2, ITPK1, CYTH3, TCEA3, BUB1, KLF5, DGKH, GSTA4, SEC11C
Column: 41591_2021_1244_MOESM3_ESM.xlsx-Table_S5-Unnamed_22
Caption: exome sequencing, bulk RNA sequencing (RNA-seq) and single-cell RNA-seq (scRNA-seq) using the Smart-seq2 protocol (Methods)**1**  Supplementary Tables 1–6

Genes (22): PAK1IP1, C5orf15, CDC45, GSTO2, BUB1B, SEC61B, DHCR24, DAPL1, CLIC3, PTPRC, IL1RN, TPX2, EFNA4, CALCB, BROX, ETV1, JAM3, CLNS1A, SEZ6, BIK, HOMER2, BTD
Column: 41591_2021_1244_MOESM3_ESM.xlsx-Table_S5-Unnamed_23
Caption: exome sequencing, bulk RNA sequencing (RNA-seq) and single-cell RNA-seq (scRNA-seq) using the Smart-seq2 protocol (Methods)**1**  Supplementary Tables 1–6

Genes (22): EIF4EBP2, LARS2, H2AZ1, C11orf71, CDC23, CDC6, HSD11B2, SERP1, ST8SIA3, CRABP2, PTGIS, C18orf54, NUPR1, EPN3, CENPE, PIK3AP1, CAMP, DDHD2, UBE2C, CA13, ENPP5, F2RL1
Column: 41591_2021_1244_MOESM3_ESM.xlsx-Table_S5-Unnamed_24
Caption: exome sequencing, bulk RNA sequencing (RNA-seq) and single-cell RNA-seq (scRNA-seq) using the Smart-seq2 protocol (Methods)**1**  Supplementary Tables 1–6

Genes (22): KBTBD11, PMEPA1, MELK, DNAJC25, HMGCS2, EVPL, C3orf52, PDGFA, CCNG1, CDCA3, EPHA1, CAPN5, ZWINT, CDK1, DDIT4, LDLRAD4, TPD52, CIAO2A, SVOP, SCN7A, LRRK1, CAB39L
Column: 41591_2021_1244_MOESM3_ESM.xlsx-Table_S5-Unnamed_25
Caption: exome sequencing, bulk RNA sequencing (RNA-seq) and single-cell RNA-seq (scRNA-seq) using the Smart-seq2 protocol (Methods)**1**  Supplementary Tables 1–6

Genes (21): SPART, HOMER1, C5orf15, CARD9, FIRRM, CACNA1H, MIMS2, HOXB13, UGT2B28, TSLIG3A, PRAG1, KIAA0040, MAP2, DPYSL4, EPS8, CDCA8, CERS6, RHPN2, SYT11, STAB1, MRPL48
Column: 41591_2021_1244_MOESM3_ESM.xlsx-Table_S5-Unnamed_26
Caption: exome sequencing, bulk RNA sequencing (RNA-seq) and single-cell RNA-seq (scRNA-seq) using the Smart-seq2 protocol (Methods)**1**  Supplementary Tables 1–6

Genes (18): CHD6, DSP, CCDC180, BCL2L10, AURKA, KLK3, FKBP1A, TMED10, CDK2, ERCC6L2, ADISSP, LMO3, KLF15, MCF2L, MYRIP, RASD1, CAPN5, THAP12
Column: 41591_2021_1244_MOESM3_ESM.xlsx-Table_S5-Unnamed_27
Caption: exome sequencing, bulk RNA sequencing (RNA-seq) and single-cell RNA-seq (scRNA-seq) using the Smart-seq2 protocol (Methods)**1**  Supplementary Tables 1–6

Genes (19): FKBP5, RHOU, MERTK, IL1RN, CUL4B, TIMM17A, BSPRY, KLF9, CCL22, ETV1, CDKN3, PCP4, CCNG2, CDC23, DNMT1, EGLN1, KLK4, C4orf46, HDAC5
Column: 41591_2021_1244_MOESM3_ESM.xlsx-Table_S5-Unnamed_28
Caption: exome sequencing, bulk RNA sequencing (RNA-seq) and single-cell RNA-seq (scRNA-seq) using the Smart-seq2 protocol (Methods)**1**  Supplementary Tables 1–6

Genes (21): F2RL1, NKAIN1, MYH11, KRT80, STMN1, IGF1, FAAH, LMAN1L, EZH2, CDK1, QNG1, CD177, CDT1, LARS2, NEGR1, CNIH1, ENO2, FNDC3A, SHROOM3, MFAP3L, CD55
Column: 41591_2021_1244_MOESM3_ESM.xlsx-Table_S5-Unnamed_29
Caption: exome sequencing, bulk RNA sequencing (RNA-seq) and single-cell RNA-seq (scRNA-seq) using the Smart-seq2 protocol (Methods)**1**  Supplementary Tables 1–6

Genes (21): CNIH4, GIMAP6, SLC2A3, NKX3-1, CENPA, MID1, LRP4, CD200, CRB3, ERO1A, CIAO2A, CACYBP, ITGA2, MYCN, CDHR2, LDLRAD4, GABARAP, LIN7B, CERS6, NUF2, U2AF1
Column: 41591_2021_1244_MOESM3_ESM.xlsx-Table_S5-Unnamed_30
Caption: exome sequencing, bulk RNA sequencing (RNA-seq) and single-cell RNA-seq (scRNA-seq) using the Smart-seq2 protocol (Methods)**1**  Supplementary Tables 1–6

Genes (19): CBLN2, C2orf76, GDF9, PALM2AKAP2, CD2AP, LIMS1, SLC36A1, FAM162A, TPST2, CHD6, OPHN1, NEDD4L, TSLIG3A, CHAF1B, ZNF536, RBMX, CRCP, KLF5, CDKN2B
Column: 41591_2021_1244_MOESM3_ESM.xlsx-Table_S5-Unnamed_31
Caption: exome sequencing, bulk RNA sequencing (RNA-seq) and single-cell RNA-seq (scRNA-seq) using the Smart-seq2 protocol (Methods)**1**  Supplementary Tables 1–6

Genes (17): PIGZ, ZNF366, KLK2, FZD5, PIEZO1, MEAF6, CDS1, SLC45A3, CEBPB, FKBP1A, OR51E2, GHR, CTNNB1, SPRED2, CHEK1, CDC14A, GPKOW
Column: 41591_2021_1244_MOESM3_ESM.xlsx-Table_S5-Unnamed_32
Caption: exome sequencing, bulk RNA sequencing (RNA-seq) and single-cell RNA-seq (scRNA-seq) using the Smart-seq2 protocol (Methods)**1**  Supplementary Tables 1–6

Genes (19): GNAI1, CEMIP, KCTD8, TM7SF2, POLR3G, MYRIP, TIPARP, MT1X, PRR5-ARHGAP8, FOXD1, CHPT1, CNIH1, OSMR, KATNAL1, FKBP5, DEFB132, KLK3, CDC25B, CKAP2
Column: 41591_2021_1244_MOESM3_ESM.xlsx-Table_S5-Unnamed_33
Caption: exome sequencing, bulk RNA sequencing (RNA-seq) and single-cell RNA-seq (scRNA-seq) using the Smart-seq2 protocol (Methods)**1**  Supplementary Tables 1–6

Genes (19): CLCN3, CNIH4, PALLD, DENND4C, PSCA, HEBP2, NPC1, CTPS1, DUSP6, RPS27L, FSCN1, CES5A, IGSF1, PRKACB, TMPRSS2, FNDC3A, CDC7, CKS2, LAMC1
Column: 41591_2021_1244_MOESM3_ESM.xlsx-Table_S5-Unnamed_34
Caption: exome sequencing, bulk RNA sequencing (RNA-seq) and single-cell RNA-seq (scRNA-seq) using the Smart-seq2 protocol (Methods)**1**  Supplementary Tables 1–6

Genes (19): DOP1B, CDCA2, IL6, GABARAP, HNRNPK, WDHD1, RAB27B, PDE4D, REG4, GNA11, NRP1, CRCP, CLMN, CHAC1, POFUT4, TSC22D1, NKAIN1, RAB40B, DBF4
Column: 41591_2021_1244_MOESM3_ESM.xlsx-Table_S5-Unnamed_35
Caption: exome sequencing, bulk RNA sequencing (RNA-seq) and single-cell RNA-seq (scRNA-seq) using the Smart-seq2 protocol (Methods)**1**  Supplementary Tables 1–6

Genes (17): UAP1, CDCA5, TMEM100, CTNNB1, RGS10, DCK, COBLL1, PDLIM5, WASHC5, GDF9, SAMD11, NTM, PGC, CHRDL2, MCM3, DUSP23, KHNYN
Column: 41591_2021_1244_MOESM3_ESM.xlsx-Table_S5-Unnamed_36
Caption: exome sequencing, bulk RNA sequencing (RNA-seq) and single-cell RNA-seq (scRNA-seq) using the Smart-seq2 protocol (Methods)**1**  Supplementary Tables 1–6

Genes (18): CCDC159, NUF2, GHR, WNT7B, PGLYRP2, TRIM4, SKP2, CHRFAM7A, RIPK2, KIF5B, CDCA7L, COLEC12, TUBB2A, DEFB132, PMEPA1, TMEM273, EFR3B, DDIT4
Column: 41591_2021_1244_MOESM3_ESM.xlsx-Table_S5-Unnamed_37
Caption: exome sequencing, bulk RNA sequencing (RNA-seq) and single-cell RNA-seq (scRNA-seq) using the Smart-seq2 protocol (Methods)**1**  Supplementary Tables 1–6

Genes (20): MYO6, GBE1, LRRK1, EHF, DEK, SLC25A37, SPRY4, CHRNA7, KLF15, PHLDA1, ZNF385B, DENND4C, ECE1, TGFBRAP1, GNAI1, PALM2AKAP2, PRKAA1, CPE, CDCA8, ALOX5AP
Column: 41591_2021_1244_MOESM3_ESM.xlsx-Table_S5-Unnamed_38
Caption: exome sequencing, bulk RNA sequencing (RNA-seq) and single-cell RNA-seq (scRNA-seq) using the Smart-seq2 protocol (Methods)**1**  Supplementary Tables 1–6

Genes (19): QDPR, HEBP2, TMEM135, DGKH, GCHFR, LAMA3, SLC49A4, CXADR, SLC44A4, PLPP1, DNAJC9, MAP2, PIGZ, PODN, DLGAP5, STK16, CDK1, ESYT1, CHST8
Column: 41591_2021_1244_MOESM3_ESM.xlsx-Table_S5-Unnamed_39
Caption: exome sequencing, bulk RNA sequencing (RNA-seq) and single-cell RNA-seq (scRNA-seq) using the Smart-seq2 protocol (Methods)**1**  Supplementary Tables 1–6

Genes (18): RASSF4, POLR3G, DHCR24, TOB1, ABCB1, MARCKSL1, SGO2, CDK2, TC2N, HNRNPK, CNGA1, MBOAT2, PNLIP, CYP39A1, ATP9B, DNMT1, EXPH5, GPI
Column: 41591_2021_1244_MOESM3_ESM.xlsx-Table_S5-Unnamed_40
Caption: exome sequencing, bulk RNA sequencing (RNA-seq) and single-cell RNA-seq (scRNA-seq) using the Smart-seq2 protocol (Methods)**1**  Supplementary Tables 1–6

Genes (19): CCNB1, TSC22D1, DDAH2, LPAR3, MCF2L, IGF1, UPK2, DTYMK, PRKCD, TRAF3IP3, HBA2, RND3, PRKACB, CNTFR, CENPA, DOP1B, KCNT2, RETREG1, REPS2
Column: 41591_2021_1244_MOESM3_ESM.xlsx-Table_S5-Unnamed_41
Caption: exome sequencing, bulk RNA sequencing (RNA-seq) and single-cell RNA-seq (scRNA-seq) using the Smart-seq2 protocol (Methods)**1**  Supplementary Tables 1–6

Genes (19): KHNYN, FANCM, LPP, PRR15L, WHRN, RFC4, RNF145, MERTK, RB1, HILPDA, SCUBE1, DCTN2, COL16A1, E2F1, CENPM, DUSP23, PRKD1, TTC33, DDC
Column: 41591_2021_1244_MOESM3_ESM.xlsx-Table_S5-Unnamed_42
Caption: exome sequencing, bulk RNA sequencing (RNA-seq) and single-cell RNA-seq (scRNA-seq) using the Smart-seq2 protocol (Methods)**1**  Supplementary Tables 1–6

Genes (18): MFAP3L, UGT2B10, ZNF217, FIGNL1, CSTA, DDX60, KIF5B, LRP12, PSMD12, H2BC5, ABCA8, DUSP5, REG4, RGS2, ECT2, SAE1, ABLIM1, CHML
Column: 41591_2021_1244_MOESM3_ESM.xlsx-Table_S5-Unnamed_43
Caption: exome sequencing, bulk RNA sequencing (RNA-seq) and single-cell RNA-seq (scRNA-seq) using the Smart-seq2 protocol (Methods)**1**  Supplementary Tables 1–6

Genes (17): LYPD6, EFR3B, EI24, CHRM3, SDC4, H4C8, H2BC21, MID1, UGT2B11, ADCYAP1R1, SAMD11, KLF15, RHOB, CFAP20, UQCR11, DEGS1, FNIP2
Column: 41591_2021_1244_MOESM3_ESM.xlsx-Table_S5-Unnamed_44
Caption: exome sequencing, bulk RNA sequencing (RNA-seq) and single-cell RNA-seq (scRNA-seq) using the Smart-seq2 protocol (Methods)**1**  Supplementary Tables 1–6

Genes (18): CTH, TMEM132C, UTRN, GAA, EHF, MIER2, HK2, KLK2, VAV3, LYSMD3, KMT5A, EIF4A2, S100P, NEDD4L, DGLUCY, SEMA6D, CIP2A, SRPK1
Column: 41591_2021_1244_MOESM3_ESM.xlsx-Table_S5-Unnamed_45
Caption: exome sequencing, bulk RNA sequencing (RNA-seq) and single-cell RNA-seq (scRNA-seq) using the Smart-seq2 protocol (Methods)**1**  Supplementary Tables 1–6

Genes (18): HLA-A, SCNN1G, MTERF2, GCLC, RAB6A, SLC16A10, CYP2B6, ERCC5, STK38, MAP3K20, KLK3, ESYT1, CKS2, OR51E2, MAPK6, DMXL1, GPR183, SKP2
Column: 41591_2021_1244_MOESM3_ESM.xlsx-Table_S5-Unnamed_46
Caption: exome sequencing, bulk RNA sequencing (RNA-seq) and single-cell RNA-seq (scRNA-seq) using the Smart-seq2 protocol (Methods)**1**  Supplementary Tables 1–6

Genes (17): EZH2, GRTP1, CYP4F3, DNAJC1, MRS2, HLA-B, OSBP, MAPK8, CNKSR3, GCSAM, EXPH5, SLC2A12, LAMA3, GABARAP, SLC35F1, GYPC, SGK1
Column: 41591_2021_1244_MOESM3_ESM.xlsx-Table_S5-Unnamed_47
Caption: exome sequencing, bulk RNA sequencing (RNA-seq) and single-cell RNA-seq (scRNA-seq) using the Smart-seq2 protocol (Methods)**1**  Supplementary Tables 1–6

Genes (16): HS3ST3A1, HDAC2, PDGFRB, KIF5C, RETREG1, CPS1, OSMR, SPRY4, ADGRG6, MEF2D, FEN1, SLC22A23, HFE, DOCK4, SLC2A4, DDIT3
Column: 41591_2021_1244_MOESM3_ESM.xlsx-Table_S5-Unnamed_48
Caption: exome sequencing, bulk RNA sequencing (RNA-seq) and single-cell RNA-seq (scRNA-seq) using the Smart-seq2 protocol (Methods)**1**  Supplementary Tables 1–6

Genes (16): MYL6, P2RY1, FANCM, SLC30A10, SLC25A18, INSIG2, CNRIP1, DDIT4, GREB1L, GART, TMEM135, CTSC, FOXM1, NECAB3, DSC2, PTPRM
Column: 41591_2021_1244_MOESM3_ESM.xlsx-Table_S5-Unnamed_49
Caption: exome sequencing, bulk RNA sequencing (RNA-seq) and single-cell RNA-seq (scRNA-seq) using the Smart-seq2 protocol (Methods)**1**  Supplementary Tables 1–6

Genes (17): FIGNL1, DHRS3, ARMC8, ADGRE1, GSR, SLC38A1, PALLD, THSD7A, ISG20, SPSB1, TOB1, DDX19B, GMNN, LPAR3, DSC3, FDPS, NFAT5
Column: 41591_2021_1244_MOESM3_ESM.xlsx-Table_S5-Unnamed_50
Caption: exome sequencing, bulk RNA sequencing (RNA-seq) and single-cell RNA-seq (scRNA-seq) using the Smart-seq2 protocol (Methods)**1**  Supplementary Tables 1–6

Genes (17): DEK, STK39, FNIP2, PDE4D, KDM3A, GUCY1A1, DZIP3, LPP, STK32A, NFIX, GTSE1, NUP160, LRFN5, ATG4A, RPS6KA5, TRAF3IP3, DIO3
Column: 41591_2021_1244_MOESM3_ESM.xlsx-Table_S5-Unnamed_51
Caption: exome sequencing, bulk RNA sequencing (RNA-seq) and single-cell RNA-seq (scRNA-seq) using the Smart-seq2 protocol (Methods)**1**  Supplementary Tables 1–6

Genes (17): H2AZ1, DMAC2, CDKN2A, GAA, NKIRAS1, MMP16, TMEM164, CCNB2, STYX, ENPP5, KISS1R, LRP12, PDLIM5, DMGDH, TTC33, GXYLT1, DFFB
Column: 41591_2021_1244_MOESM3_ESM.xlsx-Table_S5-Unnamed_52
Caption: exome sequencing, bulk RNA sequencing (RNA-seq) and single-cell RNA-seq (scRNA-seq) using the Smart-seq2 protocol (Methods)**1**  Supplementary Tables 1–6

Genes (17): TRIM48, UGT2B10, DIXDC1, HAT1, HIF1A, LYPD6, NUP50, DNAH10, PMEPA1, EPAS1, TANC1, LDHA, COMP, ARHGEF15, TP53BP2, GET4, GCLC
Column: 41591_2021_1244_MOESM3_ESM.xlsx-Table_S5-Unnamed_53
Caption: exome sequencing, bulk RNA sequencing (RNA-seq) and single-cell RNA-seq (scRNA-seq) using the Smart-seq2 protocol (Methods)**1**  Supplementary Tables 1–6

Genes (15): HMGA2, GCSAM, TRIM13, STYK1, PRKAA1, TRIM49C, LYSMD3, UGT2B11, PABPC4, THBD, DNA2, HOXB13, TRA2B, EPB41L4B, FGF7
Column: 41591_2021_1244_MOESM3_ESM.xlsx-Table_S5-Unnamed_54
Caption: exome sequencing, bulk RNA sequencing (RNA-seq) and single-cell RNA-seq (scRNA-seq) using the Smart-seq2 protocol (Methods)**1**  Supplementary Tables 1–6

Genes (15): TRIM49D1, TMEM45A, ERBIN, HSPA8, MAPK6, PARP14, DUSP15, HMGB2, TSTD1, DTX3L, LDB2, QDPR, DPYSL3, VAV3, ADGRG6
Column: 41591_2021_1244_MOESM3_ESM.xlsx-Table_S5-Unnamed_55
Caption: exome sequencing, bulk RNA sequencing (RNA-seq) and single-cell RNA-seq (scRNA-seq) using the Smart-seq2 protocol (Methods)**1**  Supplementary Tables 1–6

Genes (16): LOX, GREB1L, ADAM33, CILK1, ARL6IP6, MAP3K20, TRIM49D2, TMEM45B, EGF, MAPK8, SLC37A1, PDE8B, HMGB3, ETFDH, RASSF4, DPYSL5
Column: 41591_2021_1244_MOESM3_ESM.xlsx-Table_S5-Unnamed_56
Caption: exome sequencing, bulk RNA sequencing (RNA-seq) and single-cell RNA-seq (scRNA-seq) using the Smart-seq2 protocol (Methods)**1**  Supplementary Tables 1–6

Genes (15): PDE9A, GSR, RND3, DTL, RAB27A, CHRDL1, TRIM51, ELF3, MAP1B, HMGN1, FAM110B, MBOAT2, TMPRSS13, IL6R, NEDD4L
Column: 41591_2021_1244_MOESM3_ESM.xlsx-Table_S5-Unnamed_57
Caption: exome sequencing, bulk RNA sequencing (RNA-seq) and single-cell RNA-seq (scRNA-seq) using the Smart-seq2 protocol (Methods)**1**  Supplementary Tables 1–6

Genes (14): RNF145, ENTPD3, HMGN2, FAM111A, PGAP3, KIAA2013, MEF2D, GUCY1A1, TMPRSS2, MKNK2, CSF2RB, GZMH, E2F1, C1orf115
Column: 41591_2021_1244_MOESM3_ESM.xlsx-Table_S5-Unnamed_58
Caption: exome sequencing, bulk RNA sequencing (RNA-seq) and single-cell RNA-seq (scRNA-seq) using the Smart-seq2 protocol (Methods)**1**  Supplementary Tables 1–6

Genes (15): DPT, MST1, E2F2, GXYLT1, KIF11, GALNT7, SAE1, MYL6, POLR2F, KIF2C, TUBA3C, ERICH2, TNFRSF19, FAM135A, PCNA
Column: 41591_2021_1244_MOESM3_ESM.xlsx-Table_S5-Unnamed_59
Caption: exome sequencing, bulk RNA sequencing (RNA-seq) and single-cell RNA-seq (scRNA-seq) using the Smart-seq2 protocol (Methods)**1**  Supplementary Tables 1–6

Genes (15): LYVE1, ERN1, PPP6C, TNFRSF8, LIMCH1, NDRG1, PLSCR1, KIF20A, TUBA3D, SCGB1D2, FBLN2, ZNF627, H2AZ1, NFAT5, EFNA5
Column: 41591_2021_1244_MOESM3_ESM.xlsx-Table_S5-Unnamed_60
Caption: exome sequencing, bulk RNA sequencing (RNA-seq) and single-cell RNA-seq (scRNA-seq) using the Smart-seq2 protocol (Methods)**1**  Supplementary Tables 1–6

Genes (15): UFL1, SDC4, COXFA4L2, KIF22, PRKCD, LONP2, NFIX, TUBA3E, TMEM125, HIF1A, KCNMB1, ETV5, EHMT2, FBXL17, MANEA
Column: 41591_2021_1244_MOESM3_ESM.xlsx-Table_S5-Unnamed_61
Caption: exome sequencing, bulk RNA sequencing (RNA-seq) and single-cell RNA-seq (scRNA-seq) using the Smart-seq2 protocol (Methods)**1**  Supplementary Tables 1–6

Genes (15): EIF4EBP1, SEMA6D, F7, FOLH1, NPTX1, ZBTB16, B3GALT2, HOXB13, AMDHD2, NKIRAS1, LTBR, KIF23, NUDCD1, PRPF39, UGT2B17
Column: 41591_2021_1244_MOESM3_ESM.xlsx-Table_S5-Unnamed_62
Caption: exome sequencing, bulk RNA sequencing (RNA-seq) and single-cell RNA-seq (scRNA-seq) using the Smart-seq2 protocol (Methods)**1**  Supplementary Tables 1–6

Genes (14): ADAM19, NUP50, KIF2C, NIBAN1, PTPDC1, HSPA8, MPND, ZMIZ1, MGST3, MAGI3, SLC16A10, ENAH, NREP, XDH
Column: 41591_2021_1244_MOESM3_ESM.xlsx-Table_S5-Unnamed_63
Caption: exome sequencing, bulk RNA sequencing (RNA-seq) and single-cell RNA-seq (scRNA-seq) using the Smart-seq2 protocol (Methods)**1**  Supplementary Tables 1–6

Genes (13): SELE, ACADSB, NUDT18, MANEA, QSER1, PABPC4, FAM167A, ANP32B, SLC2A12, CILK1, KPNA2, FOXO3, EPHA2
Column: 41591_2021_1244_MOESM3_ESM.xlsx-Table_S5-Unnamed_64
Caption: exome sequencing, bulk RNA sequencing (RNA-seq) and single-cell RNA-seq (scRNA-seq) using the Smart-seq2 protocol (Methods)**1**  Supplementary Tables 1–6

Genes (12): EPHA3, METTL18, FRY, SLC2A4, LBR, R3HDM4, P4HA1, IL6R, MAP1B, PARP14, ADGRB3, EMB
Column: 41591_2021_1244_MOESM3_ESM.xlsx-Table_S5-Unnamed_65
Caption: exome sequencing, bulk RNA sequencing (RNA-seq) and single-cell RNA-seq (scRNA-seq) using the Smart-seq2 protocol (Methods)**1**  Supplementary Tables 1–6

Genes (12): SLC30A10, EPHA7, MARCHF8, GABARAPL1, LIG1, P4HA2, HES6, KIAA2013, PDE8B, TRPC4, RAB3B, EXO5
Column: 41591_2021_1244_MOESM3_ESM.xlsx-Table_S5-Unnamed_66
Caption: exome sequencing, bulk RNA sequencing (RNA-seq) and single-cell RNA-seq (scRNA-seq) using the Smart-seq2 protocol (Methods)**1**  Supplementary Tables 1–6

Genes (13): TMEM135, FCRLA, ERCC6L, RBM10, KIF2C, MAD2L1, PDE9A, MCFD2, SLC30A4, GFRA2, GALNT3, PFKFB3, SEC14L1
Column: 41591_2021_1244_MOESM3_ESM.xlsx-Table_S5-Unnamed_67
Caption: exome sequencing, bulk RNA sequencing (RNA-seq) and single-cell RNA-seq (scRNA-seq) using the Smart-seq2 protocol (Methods)**1**  Supplementary Tables 1–6

Genes (13): MIA3, FGF19, PFKFB4, PTTG1, RHOU, LAMC1, RCSD1, ERLIN2, RIPK2, MCM2, GNAI1, PGAP3, SLC38A1
Column: 41591_2021_1244_MOESM3_ESM.xlsx-Table_S5-Unnamed_68
Caption: exome sequencing, bulk RNA sequencing (RNA-seq) and single-cell RNA-seq (scRNA-seq) using the Smart-seq2 protocol (Methods)**1**  Supplementary Tables 1–6

Genes (13): SLC45A3, SELP, MKRN3, RPS8, PFKP, GOLGA8A, CBX1, FGF21, POLR2F, ERVMER34-1, MCM3, LIMCH1, FAHD2A
Column: 41591_2021_1244_MOESM3_ESM.xlsx-Table_S5-Unnamed_69
Caption: exome sequencing, bulk RNA sequencing (RNA-seq) and single-cell RNA-seq (scRNA-seq) using the Smart-seq2 protocol (Methods)**1**  Supplementary Tables 1–6

Genes (13): FAM111B, MLEC, ZNF577, LIMS1, RRM2B, SSTR2, PGAM1, GOLGA8B, STK32A, PPP6C, MCM4, FGG, ESRP1
Column: 41591_2021_1244_MOESM3_ESM.xlsx-Table_S5-Unnamed_70
Caption: exome sequencing, bulk RNA sequencing (RNA-seq) and single-cell RNA-seq (scRNA-seq) using the Smart-seq2 protocol (Methods)**1**  Supplementary Tables 1–6

Genes (13): RTN4, TRPV2, TLE1, GPR158, LONP2, STYX, MOV10, PGAM4, PRKCD, MCM5, HNRNPU, RUMY2, FIBIN
Column: 41591_2021_1244_MOESM3_ESM.xlsx-Table_S5-Unnamed_71
Caption: exome sequencing, bulk RNA sequencing (RNA-seq) and single-cell RNA-seq (scRNA-seq) using the Smart-seq2 protocol (Methods)**1**  Supplementary Tables 1–6

Genes (13): CPE, LTBR, FIGNL2, PRPF39, RUMY4, PGK1, MCM7, TANC1, STIP1, MYBL1, GRK3, SCMH1, ATP1A2
Column: 41591_2021_1244_MOESM3_ESM.xlsx-Table_S5-Unnamed_72
Caption: exome sequencing, bulk RNA sequencing (RNA-seq) and single-cell RNA-seq (scRNA-seq) using the Smart-seq2 protocol (Methods)**1**  Supplementary Tables 1–6

Genes (13): SELENOF, THBD, MAGI3, PGM1, LRATD1, ZNF419, PTPDC1, GUCY1B1, FLRT1, STAT1, MKI67, TAL1, MYH9
Column: 41591_2021_1244_MOESM3_ESM.xlsx-Table_S5-Unnamed_73
Caption: exome sequencing, bulk RNA sequencing (RNA-seq) and single-cell RNA-seq (scRNA-seq) using the Smart-seq2 protocol (Methods)**1**  Supplementary Tables 1–6

Genes (12): SLAIN2, IL33, ILF2, TMEM45A, QSER1, MANEA, MCF2L, H2AJ, NBAS, MRE11, PKM, FANCD2
Column: 41591_2021_1244_MOESM3_ESM.xlsx-Table_S5-Unnamed_74
Caption: exome sequencing, bulk RNA sequencing (RNA-seq) and single-cell RNA-seq (scRNA-seq) using the Smart-seq2 protocol (Methods)**1**  Supplementary Tables 1–6

Genes (13): TMEM45B, NCOA1, PLEKHA2, MAP1B, MRE11, KIF14, NCKAP1L, R3HDM4, HACL1, IRF7, FANCI, FOS, SLC25A36
Column: 41591_2021_1244_MOESM3_ESM.xlsx-Table_S5-Unnamed_75
Caption: exome sequencing, bulk RNA sequencing (RNA-seq) and single-cell RNA-seq (scRNA-seq) using the Smart-seq2 protocol (Methods)**1**  Supplementary Tables 1–6

Genes (13): NCOA4, G2E3, TMPRSS13, RAB3B, MLC1, MARCHF8, MSH2, PLOD1, FOXJ1, HERC3, SLC39A6, TCF19, HES4
Column: 41591_2021_1244_MOESM3_ESM.xlsx-Table_S5-Unnamed_76
Caption: exome sequencing, bulk RNA sequencing (RNA-seq) and single-cell RNA-seq (scRNA-seq) using the Smart-seq2 protocol (Methods)**1**  Supplementary Tables 1–6

Genes (13): PTPRN2, NAP1L1, PLOD2, NDUFB4, RBM10, MCFD2, HERC6, TMPRSS2, SMIM15, GALK1, ZEB2, ATAD2, FRAS1
Column: 41591_2021_1244_MOESM3_ESM.xlsx-Table_S5-Unnamed_77
Caption: exome sequencing, bulk RNA sequencing (RNA-seq) and single-cell RNA-seq (scRNA-seq) using the Smart-seq2 protocol (Methods)**1**  Supplementary Tables 1–6

Genes (13): KIFC1, FSIP1, NASP, GINS2, TTLL9, TNFRSF19, ZNF277, MIA3, SMYD2, PPFIA4, H1-2, RHOU, NIPSNAP3A
Column: 41591_2021_1244_MOESM3_ESM.xlsx-Table_S5-Unnamed_78
Caption: exome sequencing, bulk RNA sequencing (RNA-seq) and single-cell RNA-seq (scRNA-seq) using the Smart-seq2 protocol (Methods)**1**  Supplementary Tables 1–6

Genes (13): HTR2C, TNFRSF8, RPS8, SNX1, MKRN3, BUB1, C8orf76, RAB31, NEK2, EMILIN1, NUCB2, GNG4, FTH1
Column: 41591_2021_1244_MOESM3_ESM.xlsx-Table_S5-Unnamed_79
Caption: exome sequencing, bulk RNA sequencing (RNA-seq) and single-cell RNA-seq (scRNA-seq) using the Smart-seq2 protocol (Methods)**1**  Supplementary Tables 1–6

Paper: PMC7960507 (part 1 of 2)
